Source: Rummagene, which extracts columns of genes from supplementary tables. Genes are given as human symbols even where the study used another organism, and not in the table's order.

Genes (7): ATG2B, FEN1, IGF1, MSH6, MTDH, SPHK1, SPRED2
Column: biology-14-00061.nxml-Table_3-Target_Gene

Paper: PMC11759184
